Paper: PMC13516693
Gene lists read by software from the paper's tables and supplementary files (Rummagene). Names were converted to human gene symbols, whatever the organism studied; row order is not kept.

Column: v1.xml-Table_2-Protein_name
Genes (16): ARHGAP33, BCAS1, C2CD3, CCKBR, COL13A1, GARRE1, HES7, HMGA2, INTS14, MAST4, NUFIP1, PPP1R15A, PRRC2A, SH2B1, TLDC2, USP18
